Paper: PMC9700323
Gene lists read by software from the paper's tables and supplementary files (Rummagene). Names were converted to human gene symbols, whatever the organism studied; row order is not kept.

Column: mmc7.xlsx-Sheet1-Table_S15_Positively_selected_genes_encoding_translation_initiation_factors_ribosomes_and_DNA_repair_proteins_in_YHSC_or_P_swirei_Related_to_Figure_3_and_Figure_4
Caption: other genome examined (Figure 4D). Furthermore, the RAD51AP1 was positively selected in the YHSC (**Table S15**)  Table S15. Positively selected genes encoding translation initiation factors, ribosomes, and DNA repair proteins in YHSC or P. swirei, related to Figure 3 and Figure 4
Genes (16): MRPS35, MRPS30, RAD1, MRPL45, TSFM, RFC2, XPC, RAD51AP1, PTH2, MRPL32, MRPS27, RPL24, RPS6, MRPL38, MRPL9, ERCC1

Column: mmc5.xlsx-Sheet1-Table_S12_Positively_selected_genes_shared_by_YHSC_and_P_swirei_Related_to_Figure_2_to_Figure_4
Caption: of low-density lipoprotein receptor-related protein 1,40 mitochondrial ribosome, protein glycosylation,41 and DNA repair,42 respectively (**Table S12**)  Table S12. Positively selected genes shared by the YHSC and P. swirei, related to Figure 2 to Figure 4
Genes (6): MRPS27, XPC, SELENOI, ALG3, NUP43, SNX17
